Paper: PMC11414387
Source: Rummagene, which extracts columns of genes from supplementary tables. Genes are given as human symbols even where the study used another organism, and not in the table's order.

Column: ijbsv20p4957s1.pdf-3-unsp
Genes (6): EGFR, PRRT2, CHKA, PRKG1, INSR, SRC

Column: ijbsv20p4957s1.pdf-10-CKII
Genes (5): CSNK2A1, ATM, PRKDC, INSR, PRRT2
